Paper: PMC10510488
Gene lists read by software from the paper's tables and supplementary files (Rummagene). Names were converted to human gene symbols, whatever the organism studied; row order is not kept.

Column: IJBMS-26-1237.nxml--Unnamed_0
Caption: than the other three formulations, an acceptable level of encapsulation (approximately 90%) was achieved (**Table 1**)  Particle size (nm) and encapsulation efficiency (%) of liposomal grape seed extract (GSE) formulations at time zero (freshly prepared) and 3 months after storage at 4 degree C (mean+/- SD, n=3)FormulationF1F2B1B2CF1CF2CB1CB2
Genes (5): PLEKHM1, CNR2, F2, CNR1, ATP6AP1
